Paper: PMC8530182
Gene lists read by software from the paper's tables and supplementary files (Rummagene). Names were converted to human gene symbols, whatever the organism studied; row order is not kept.

Column: Data_Sheet_1.docx-5-Supplemental_Table_5_List_of_SNPs_to_be_examined_in_genetic_analyses_1
Caption: include items from the NIH Toolbox,8 the Promis battery,9 and additional paper-and-pencil tests (see **Supplementary Tables 1**)  Click here for additional data file
Genes (19): ABCA7 BIN1 CASS4 CD2AP CD33 CELF1 CLU CR1 DSG2 EPHA1 FERMT2 INPP5D MEF2C MS4A6A NME8 PICALM PTK2B SORL1 ZCWPW1
